Paper: PMC8018966
Source: Rummagene, which extracts columns of genes from supplementary tables. Genes are given as human symbols even where the study used another organism, and not in the table's order.

Column: 41598_2021_86302_MOESM1_ESM.docx-2-Gene
Caption: with an increase in MMPs activity in the vitreous samples of ROP patients (Fig. **1**)  Supplementary Information
Genes (7): DKK1 MAPK1 MMP9 NOTCH1 OPTC TIMP2 VEGFA
